Paper: PMC11418751
Source: Rummagene, which extracts columns of genes from supplementary tables. Genes are given as human symbols even where the study used another organism, and not in the table's order.

Column: v1.xml-Table_2-gene; v1.xml-Table_3-Genetic_disorder_affected_gene
Genes (14): ANKRD11 UBA5 OTUD6B MECP2 TCF4 ARHGEF9 PPP2R5D SETD1A PGAP2 CREBBP BRAF SCN1A BRAT1 NBEA
